Paper: PMC10665402
Source: Rummagene, which extracts columns of genes from supplementary tables. Genes are given as human symbols even where the study used another organism, and not in the table's order.

Column: 41467_2023_42763_MOESM6_ESM.xlsx-fig_2a-Unnamed_3
Caption: Source Data
Genes (16): HBA2, PCP4L1, GABRR2, MLANA, FABP5, TAS2R30, NNAT, SRGAP2B, GSTM1, GTF2A1, PLCXD2, ERN1, ZBED6, ZNF699, KRABD2, PMFBP1

Column: 41467_2023_42763_MOESM6_ESM.xlsx-fib_3b-Figure_3b_Log_fold_change_of_37_genes_significant_in_NCC1_control_children_in_Supplementary_Table_S10_before_and_after_EV_infection
Caption: Source Data
Genes (37): EPSTI1, OASL, SERPING1, RSAD2, CACNA1E, PDCD1LG2, IFIT3, DOCK4, ETV7, CIMAP1B, C2, IFIT1, FCGR1A, C1QB, SCARF1, TNFAIP6, TREML4, IFI44, KREMEN1, IFI44L, GBP1, SMTNL1, CD274, SIGLEC1, HORMAD1, IFIT2, OTOF, GK, CXCL10, CMPK2, GBP6, ANKRD22, SDC3, GBP5, BATF2, OAS3, HERC5
